Source: Rummagene, which extracts columns of genes from supplementary tables. Genes are given as human symbols even where the study used another organism, and not in the table's order.

Genes (16): AGT, CXCL12, EGF, FGF2, IGF1, IGF1R, KLF2, NFKB1, NGF, NRG1, RELA, SFTPA1, SOCS3, TP63, VEGFA, YAP1
Column: cells-14-00423.nxml-Table_5-Regulators

Paper: PMC11941588
